Paper: PMC3495678
Source: Rummagene, which extracts columns of genes from supplementary tables. Genes are given as human symbols even where the study used another organism, and not in the table's order.

Column: 1471-2407-12-285.nxml--Gene_alias
Caption: MAS5.0 algorithm within the GCOS program of Affymetrix Inc. Target intensity was set to **1**  Selected genes in the intrinsic apoptotic pathwayBCL2MCL1BCL2L1 (BCLXL)BCL2L2 (BCLW)BCL2A1BCL2L10BBC3 (PUMA)BCL2L11 (BIM)BIDPMAIP1 (NOXA)BADBIKHRKBCL2L14BMFBAXBAK1DIABLOCYCSAPAF1CASP3CASP6CASP7CASP9NAIPXIAPBIRC5BIRC6BIRC7TP53CASP2
Genes (26): APAF1 BAD BAK1 BAX BCL2 BCL2A1 BCL2L10 BCL2L14 BID BIK BIRC5 BIRC6 BIRC7 BMF CASP2 CASP3 CASP6 CASP7 CASP9 CYCS DIABLO HRK MCL1 NAIP TP53 XIAP
